Gene lists read by software from the paper's tables and supplementary files (Rummagene). Names were converted to human gene symbols, whatever the organism studied; row order is not kept.

Genes (19): CXCL1, CXCL2, CXCL8, DEFB4A, FOXP3, IFNA1, IL13, IL17A, IL17F, IL1A, IL2, IL22, IL23A, IL2RA, IL4, IL6, IL9, MMP1, TNF
Column: art0067-0934-sd4.docx-1-Gene

Genes (46): AKR1B10, CCNB1, CEP55, CFAP251, CHI3L2, COMP, DEFB4A, GDA, GPR15LG, H4C3, HPSE, IL36G, KLK6, KRT16, KRT6A, KRT9, KYNU, LCE3D, LCN2, P2RY1, P3H2, PI3, PPIA, PRSS27, RHCG, RRM2, S100A12, S100A7, S100A7A, S100A8, S100A9, SAMD9, SERPINB13, SERPINB3, SERPINB4, SLC23A2, SPRR2D, SPRR2G, SPRR3, STAT1, TCN1, TGM1, TMEM184A, TYMP, ZBED2, ZNF236
Column: art0067-0934-sd4.docx-4-Symbol

Genes (47): ADAM12, ARHGEF7, BEND6, BMPR2, C6orf132, CCN4, CCND2, CKS2, COL18A1, COL2A1, CSN1S1, DIO2, ERC1, F5, FMO3, FZD8, GJB2, GPR161, GUCY1A1, HAS1, HOXD10, IBSP, INHBA, ITGB8, KCNJ15, KYNU, MELTF, MMP1, NDP, P3H2, PHLDA1, PLXNC1, PRSS35, RPS24, RUNDC3B, SAC3D1, SAMD9, SHISAL1, SLC35E2B, SLC39A7, SMARCA4, TNC, TNPO1, TPM4, TRIM13, VMP1, ZNF236
Column: art0067-0934-sd4.docx-5-Symbol

Genes (7): E2F1, ERG, ETS1, FOSL1, GLI1, MAX, SIN3A
Column: art0067-0934-sd4.docx-6-Upstream_Regulator

Genes (14): E2F2, FOSL1, FOXM1, GLIS1, HOXD10, IRF3, IRF7, KLF2, MAX, MNT, SIN3A, SNAI2, SOX11, STAT2
Column: art0067-0934-sd4.docx-7-Upstream_Regulator

Paper: PMC4406155
